Paper: PMC10308679
Source: Rummagene, which extracts columns of genes from supplementary tables. Genes are given as human symbols even where the study used another organism, and not in the table's order.

Column: 12934_2023_2116_MOESM2_ESM.xlsx-Table_S1-C_domain_sequence
Caption: obtained according to the predicted translation initial rate (TIR) values (Additional file 1: Table **S2**)  Additional file 2: Table S1 Sequence characteristics of signal peptides
Genes (5): ASS1, ARSA, ADA, BTG3, NEUROG1
